Gene lists read by software from the paper's tables and supplementary files (Rummagene). Names were converted to human gene symbols, whatever the organism studied; row order is not kept.

Genes (14): AKT2, CDK1, CIT, EIF2AK2, GRK2, PAK4, PKN2, PRKCA, PRKDC, PTK2, PTK7, RPS6KA1, TBK1, WNK1
Column: 13578_2023_1118_MOESM3_ESM.xlsx-Sheet1-Unnamed_5
Caption: by amino acids in a cell culture (SILAC)-based quantitative proteomic approach. A total of 51**3**  Additional file 3: Table S2. Protein kinase like domain associated genes

Paper: PMC10518106
